Paper: PMC3106141
Gene lists read by software from the paper's tables and supplementary files (Rummagene). Names were converted to human gene symbols, whatever the organism studied; row order is not kept.

Column: v1.xml-Table_1-Isoform
Genes (9): ADCY1, ADCY2, ADCY3, ADCY4, ADCY5, ADCY6, ADCY7, ADCY8, ADCY9
